Paper: PMC6327586
Source: Rummagene, which extracts columns of genes from supplementary tables. Genes are given as human symbols even where the study used another organism, and not in the table's order.

Column: 13075_2018_1787_MOESM1_ESM.docx-0-Gene; 13075_2018_1787_MOESM1_ESM.docx-1-Gene; 13075_2018_1787_MOESM1_ESM.docx-2-Gene; 13075_2018_1787_MOESM1_ESM.docx-4-Gene
Caption: including genome-wide genotypes were available for 359,876 participants. Baseline characteristics are shown in Table **1**  Table S1. Genotype frequencies of 30 serum urate-associated single-nucleotide polymorphisms according to group overall and sex. Table S2. Frequencies and association analysis of 30 serum urate-associated single-nucleotide polymorphisms for gout in all patients. Table S3. Frequencies and association analysis of 30 serum urate-associated single-nucleotide polymorphisms for gout. Table S4. Association and interaction between serum urate-associated single nucleotide polymorphisms and sex for gout risk, excluding pre-menopausal women. Table S5. Association and interaction between serum urate-associated single nucleotide polymorphisms and sex for gout risk according to the number of effect alleles. (DOCX 62 kb)
Genes (29): PRKAG2, IGF1R, SLC17A3, MAF, SLC22A11, NFAT5, STC1, SLC22A12, HNF4G, SLC16A9, ASAH2, NRG4, PRPSAP1, MLXIPL, INHBE, PDZK1, LTBP3, INHBB, GCKR, MUSTN1, HLF, TMEM171, ABCG2, RREB1, ACVR2A, VEGFA, PKLR, SLC2A9, PTPN11

Column: 13075_2018_1787_MOESM1_ESM.docx-3-Gene
Genes (28): INHBE, HNF4G, PKLR, MAF, VEGFA, ASAH2, PRKAG2, SLC17A3, SLC22A11, SLC2A9, INHBB, IGF1R, LTBP3, SLC16A9, PTPN11, NRG4, PDZK1, RREB1, PRPSAP1, ACVR2A, GCKR, ABCG2, TMEM171, HLF, STC1, MUSTN1, NFAT5, MLXIPL
